Source: Rummagene, which extracts columns of genes from supplementary tables. Genes are given as human symbols even where the study used another organism, and not in the table's order.

Genes (88): AGK APOBEC3G BATF BCAT1 BCL2 BCL2A1 BIRC3 CCL3 CCL4 CCNA2 CCND2 CCR1 CCR7 CD160 CD226 CD244 CD274 CD44 CD69 CDC6 CDK6 CENPN CLIC2 CSF2 DDX21 DLGAP5 EGR2 ENO1 EOMES FASLG FEZ1 GBE1 GPI GPR183 GZMA GZMB GZMK HIF1A HK2 HUWE1 ICOS IFNG IGF2R IKZF1 IKZF2 IL12RB2 IL18R1 IL18RAP IL21R IL2RG INSIG1 IRF4 KDM6B KLF10 KLRC1 LAIR2 LYZ MAP3K8 MELK NCR3 NDFIP2 NFKB1 NFKBIA NFKBID NR4A2 NR4A3 NUF2 NUSAP1 OSBPL3 PAM PCLAF PGAM1 PIGV PIM1 PIM2 PKM PRC1 PRDX1 SERPINB9 SLAMF7 STX11 TESPA1 TNF TNFAIP3 TNFRSF9 TPX2 TRAF1 TXN
Column: 41467_2018_3618_MOESM8_ESM.xlsx-Sheet1-List_of_genes_in_NK_2_0_targeted_gene_expression_panel
Caption: Utilizing data from the whole-transcriptome analysis of CD5**6**  Supplementary Data 6(XLSX 46 kb)

Genes (45): AGK APOBEC3G BATF BCAT1 BCL2A1 CCL3 CCND2 CCR1 CCR7 CD160 CD244 CD274 CDK6 CLIC2 CRTAM ENO1 FEZ1 GZMA GZMB GZMK HIF1A HK2 IFNG IGF2R IKZF2 IL12RB2 IL18R1 IL18RAP IL21R IL2RG INSIG1 KDM6B NCR3 NDFIP2 NFKB1 NFKBID NR4A2 OSBPL3 PAM PIGV PKM SLAMF7 TESPA1 TNFRSF9 TRAF1
Column: 41467_2018_3618_MOESM12_ESM.xlsx-Sheet1-p-values_and_fold_change_Volcano_Plot_Fig_8c
Caption: expression of CD57+NKG2C+ NK cells in these individuals pre- and post vaccination (supplementary data **10**)  Supplementary Data 10(XLSX 55 kb)

Genes (42): BCL2 BIRC3 CCL4 CCNA2 CD226 CD44 CD69 CDC6 CENPN CSF2 DDX21 DLGAP5 EGR2 EOMES FASLG GBE1 GPI GPR183 HUWE1 ICOS IKZF1 IL2RA IRF4 KLF10 LYZ MAP3K8 MELK NFKBIA NR4A3 NUF2 NUSAP1 PCLAF PGAM1 PIM1 PIM2 PRC1 PRDX1 STX11 TNF TNFAIP3 TPX2 TXN
Column: 41467_2018_3618_MOESM12_ESM.xlsx-Sheet1-Unnamed_3
Caption: expression of CD57+NKG2C+ NK cells in these individuals pre- and post vaccination (supplementary data **10**)  Supplementary Data 10(XLSX 55 kb)

Genes (44): APOBEC3G BATF BCAT1 BCL2 CCND2 CD226 CD244 CD274 CD44 CDK6 CLIC2 CRTAM DDX21 ENO1 EOMES FEZ1 GBE1 GPI GZMA HK2 HUWE1 ICOS IGF2R IL12RB2 IL18R1 IL21R IL2RA KDM6B LYZ MAP3K8 NDFIP2 NFKB1 NFKBID NUF2 OSBPL3 PAM PIGV PIM1 PIM2 PRDX1 SLAMF7 TESPA1 TNFRSF9 TRAF1
Column: 41467_2018_3618_MOESM10_ESM.xlsx-Sheet1-p-value_and_fold_change_Volcano_Plot_Figure_6a
Caption: I Study DNA primed (env and gag) and boosted by MVA-CMDR (HIV-1env/gag/pol) (supplementary data **8**)  Supplementary Data 8(XLSX 50 kb)

Genes (42): AGK BIRC3 CCL3 CCL4 CCNA2 CCR1 CCR7 CD160 CD69 CDC6 CENPN CSF2 DLGAP5 EGR2 FASLG GPR183 GZMB GZMK HIF1A IFNG IKZF1 IKZF2 IL18RAP IL2RG INSIG1 IRF4 KLF10 MELK NCR3 NFKBIA NR4A2 NR4A3 NUSAP1 PCLAF PGAM1 PKM PRC1 STX11 TNF TNFAIP3 TPX2 TXN
Column: 41467_2018_3618_MOESM10_ESM.xlsx-Sheet1-Unnamed_3
Caption: I Study DNA primed (env and gag) and boosted by MVA-CMDR (HIV-1env/gag/pol) (supplementary data **8**)  Supplementary Data 8(XLSX 50 kb)

Genes (81): B3GAT1 BIRC3 CCL2 CCL3 CCL4 CCL5 CCR7 CD160 CD226 CD244 CD33 CD38 CD69 CD84 CLEC2B CTSB CXCR1 CXCR3 CXCR4 CXCR6 DPP4 ENTPD1 EOMES FASLG GAPDH GNLY GZMA GZMB GZMK ICOS IFNG IKZF1 IKZF2 IL10 IL12RB1 IL12RB2 IL16 IL18R1 IL18RAP IL21R IL2RG IL6ST IL7R IRF7 ITGAM KIR3DL2 KLRC1 KLRD1 KLRF1 KLRG1 LAIR1 LAIR2 LAMP1 LGALS9 LILRB1 MKI67 NCR1 NCR2 NCR3 NKG7 PDCD1 POLR2A PRDM1 PRF1 PSMG2 SLAMF7 SMAD4 SPATA2 TBX21 TGFB1 TGFBR1 TIA1 TLR1 TLR3 TLR6 TLR8 TNF TNFAIP3 TNFRSF9 TNFSF10 TNFSF13B
Column: 41467_2018_3618_MOESM7_ESM.xlsx-Sheet1-List_of_genes_in_NK_1_0_targeted_gene_expression_panel
Caption: interrogated whether the gene expression patterns of NK cells are representative of the entire CD**5**  Supplementary Data 5(XLSX 14 kb)

Genes (44): AGK BATF BCAT1 BCL2 BIRC3 CCND2 CCR7 CD244 CD274 CD44 CDK6 CLIC2 EOMES GBE1 GPR183 HIF1A HK2 HUWE1 ICOS IGF2R IKZF1 IKZF2 IL18R1 IL18RAP IL21R IL2RG INSIG1 IRF4 KDM6B LYZ MAP3K8 NCR3 NFKBIA PAM PGAM1 PIGV PIM1 PIM2 PKM SLAMF7 STX11 TESPA1 TNF TNFRSF9
Column: 41467_2018_3618_MOESM11_ESM.xlsx-Sheet1-p-values_and_fold_change_Volcano_Plot_Figure_7c
Caption: more highly differentiated CD57+NKG2C+ NK cells after certain infections, primarily cytomegalovirus (CMV), and after vaccination35–3**9**  Supplementary Data 9(XLSX 12 kb)

Genes (43): APOBEC3G BCL2A1 CCL3 CCL4 CCNA2 CCR1 CD160 CD226 CD69 CDC6 CENPN CRTAM CSF2 DDX21 DLGAP5 EGR2 ENO1 FASLG FEZ1 GPI GZMA GZMB GZMK IFNG IL12RB2 IL2RA KLF10 MELK NDFIP2 NFKB1 NFKBID NR4A2 NR4A3 NUF2 NUSAP1 OSBPL3 PCLAF PRC1 PRDX1 TNFAIP3 TPX2 TRAF1 TXN
Column: 41467_2018_3618_MOESM11_ESM.xlsx-Sheet1-Unnamed_3
Caption: more highly differentiated CD57+NKG2C+ NK cells after certain infections, primarily cytomegalovirus (CMV), and after vaccination35–3**9**  Supplementary Data 9(XLSX 12 kb)

Genes (65): BCL2A1 CCL3 CCR7 CD160 CD69 CD72 CRTAM CSF2 CTNNA1 CXCL9 EGR1 EGR2 ENO1 GBE1 GPI GPR183 GTSF1 H3C1 H3C10 H3C11 H3C12 H3C2 H3C3 H3C4 H3C6 H3C7 H3C8 HAVCR2 HILPDA IGF2R IKZF2 IL21R IL2RA IRF4 KDM6B LYZ MFSD2A MKI67 NFAT5 NFKBIA NR4A3 OR14J1 OSBPL3 PAM PGAM1 PKM PLCG2 PPME1 PRDX1 PTPRB RILPL2 RSAD2 SCD SDC4 SERPINB9 SLC43A3 ST8SIA6 TLR3 TNF TNFRSF9 TOP2A TPI1 TSPAN7 TXN TYMS
Column: 41467_2018_3618_MOESM5_ESM.xlsx-Sheet1-List_of_up-regulated_genes_in_HTA_data_ADCC_vs_P815
Caption: NUF2, NUSAP1, PRC1, TPX2, and TXN, with fold change increases in the range of 2.12–7.7**3**  Supplementary Data 3(XLSX 11 kb)

Genes (17): BACH2 BCL2 BIRC3 CD72 GPR18 HERC5 IGF2R LIM2 MFSD2A NFAT5 SLA STARD4 TAGAP TRAF1 TYMS XCL1 XCL2
Column: 41467_2018_3618_MOESM5_ESM.xlsx-Sheet1-Unnamed_1
Caption: NUF2, NUSAP1, PRC1, TPX2, and TXN, with fold change increases in the range of 2.12–7.7**3**  Supplementary Data 3(XLSX 11 kb)

Genes (44): BATF BCAT1 CCL4 CCND2 CCR1 CCR7 CD160 CD226 CD44 CDK6 CLIC2 FEZ1 GBE1 GPI GPR183 GZMA GZMK ICOS IKZF1 IKZF2 IL12RB2 IL18R1 IL18RAP IL2RA IL2RG LYZ MAP3K8 NCR3 NFKBID NUF2 NUSAP1 OSBPL3 PAM PCLAF PGAM1 PIGV PIM1 PIM2 PKM PRDX1 SLAMF7 STX11 TESPA1 TXN
Column: 41467_2018_3618_MOESM9_ESM.xlsx-Sheet1-p-values_and_fold_change_Volcano_Plot_Figure_5a
Caption: transcriptional fingerprints related to CD56dimCD16dim/neg NK cell function in HIV-1 chronic infection (supplementary data **7**)  Supplementary Data 7(XLSX 54 kb)

Genes (42): AGK APOBEC3G BCL2 BIRC3 CCL3 CCNA2 CD244 CD274 CD69 CDC6 CENPN CRTAM CSF2 DDX21 DLGAP5 EGR2 ENO1 EOMES FASLG GZMB HIF1A HK2 HUWE1 IFNG IGF2R IL21R INSIG1 IRF4 KDM6B KLF10 MELK NDFIP2 NFKB1 NFKBIA NR4A2 NR4A3 PRC1 TNF TNFAIP3 TNFRSF9 TPX2 TRAF1
Column: 41467_2018_3618_MOESM9_ESM.xlsx-Sheet1-Unnamed_3
Caption: transcriptional fingerprints related to CD56dimCD16dim/neg NK cell function in HIV-1 chronic infection (supplementary data **7**)  Supplementary Data 7(XLSX 54 kb)

Genes (43): ACSM3 ALDH1A2 ANLN ANXA2 APOC1 ATP6V0A1 BCAT1 BUB1 CA8 CCL22 CCNA2 CCNB1 CCNB2 CD86 CDC42BPA CDC45 CDC6 CDK1 CENPN CENPW CFH CKS1B CKS2 CLIC2 CLIC4 CPED1 CYP51A1 DLGAP5 DSG2 DTL EXO1 FN1 FOS FOSB GAGE1 GAGE10 GALNT5 GTSF1 GYPA GYPE HBZ KNL1 TAMALIN
Column: 41467_2018_3618_MOESM3_ESM.xlsx-Sheet1-List_of_up-regulated_genes_in_HTA_data
Caption: flow cytometry, we studied the entire transcriptome of NK cells. Due to downregulation of CD**1**  Supplementary Data 1(XLSX 26 kb)

Genes (46): H2AC13 HEMGN HMGCS1 HMMR HSPA4L IFI30 IL1B INSIG1 KIF14 KIF18A LAPTM4B MAGEC2 MAP1B MLF1 MND1 MNS1 MPP1 MYL4 NCAPG NDC80 NEK2 NET1 NMU NR4A1 NR4A2 NUF2 NUSAP1 ORC1 PAGE1 PAGE2B PAGE5 PAICS PBK PCLAF PPA1 PRAME PRC1 PRDX1 PRKAR2B PRR11 PTTG1 RGS16 RHAG SCG3 SGO1 SLC27A2
Column: 41467_2018_3618_MOESM3_ESM.xlsx-Sheet1-Unnamed_1
Caption: flow cytometry, we studied the entire transcriptome of NK cells. Due to downregulation of CD**1**  Supplementary Data 1(XLSX 26 kb)

Genes (48): AGK AHR ARHGAP31 ATP8B4 B4GALT5 BATF CCND2 CCR1 CD274 CD44 CDK6 DDX21 DENND4A FAM241A FURIN GADD45B GZMB HAPLN3 HAVCR2 HK2 HUWE1 ICAM1 IFNG IL12RB2 IL18R1 IL26 IL4R IRF8 ITGA1 KCNA3 KIF3B MAML2 MAP3K8 MDFIC METTL1 MFSD2A MT2A MTHFD2 NABP1 NDFIP2 NFAT5 NFKB1 NFKBIA P2RX5 PIM1 PIM2 PUS7 RGS16
Column: 41467_2018_3618_MOESM3_ESM.xlsx-Sheet1-Unnamed_7
Caption: flow cytometry, we studied the entire transcriptome of NK cells. Due to downregulation of CD**1**  Supplementary Data 1(XLSX 26 kb)

Genes (20): BCL2A1 CCR7 CD83 CRTAM CSF2 CXCL9 EGR2 HILPDA IL21R IL2RA IRF4 KDM6B LYZ NR4A3 SDC4 STARD4 TNFRSF9 TRAF1 XCL1 XCL2
Column: 41467_2018_3618_MOESM3_ESM.xlsx-Sheet1-Unnamed_11
Caption: flow cytometry, we studied the entire transcriptome of NK cells. Due to downregulation of CD**1**  Supplementary Data 1(XLSX 26 kb)

Paper: PMC5865158
